Paper: PMC9708595 (part 12 of 25)
Source: Rummagene, which extracts columns of genes from supplementary tables. Genes are given as human symbols even where the study used another organism, and not in the table's order.

Column: 41380_2022_1621_MOESM2_ESM.xlsx-S1-gene_sets-Hypothalamic_GABAergic_Neurons
Caption: All **1**  Supplementary tables
Genes (1594): RASGRF2, IZUMO4, OR13A1, STX3, REG1B, DLG1, VWA3A, ZNF23, ABCG4, ACE, KIF9, TOX2, LAMB3, VILL, ZNF275, GABRG3, NDUFAF7, AQP6, PNMA1, HAUS2, PM20D2, PRR16, GNAS, ODAD3, NRN1L, RIC3, BBS4, ZSCAN18, INAFM1, NXNL2, GAS2, ERN2, PNMA5, UPB1, NEK4, CCDC110, ZAR1, PDE8A, MST1R, TTLL8, KHK, PPP1R3F, SYCP2, DNAAF11, DAPL1, AMN, SDF4, TMEM53, MYG1, SERPINE1, RAB36, PSD2, LTBP3, TSHZ2, WFDC5, FANCC, NAA11, WDR31, TNRC6A, CLDN3, CIROZ, RNF32, CYLD, SUSD4, GLS2, DRC11, ADAM22, CCDC28A, MAK, ARAF, COQ10A, ZNF667, EOMES, USP9X, ALMS1, PRSS8, F12, ALOXE3, SLC9A7, ZMYM3, OSCP1, BEGAIN, TMEM215, KCNK3, RGN, OR4K1, UTS2R, AHI1, MTCH1, FBXO43, APOA2, CCDC17, BMPER, DPY19L4, SPMAP2L, EME2, RFTN1, ECE2, TNK2, OTOP3, PLCXD3, C16orf90, BRINP3, PHKG2, GAL, SLC37A1, REG4, DNAAF4, HJURP, RGS17, SYCE1, PCDHGB1, CD200, XRCC3, OR10W1, ANO7, NAPSA, HS3ST5, GRIK3, TPRG1L, ARHGAP26, NPBWR1, GPR45, GSTZ1, C19orf81, CCDC171, SLC5A5, RSPH4A, NBEAL2, FABP2, OR5AS1, DSTYK, SLC22A12, FAM76A, PHYKPL, MIB2, VAMP4, CNGA3, BARX2, RIMS4, CDH18, PLXNC1, CHIC1, SLC5A3, AIFM3, OPN5, HYDIN, VIPR2, REC8, DNAI7, FUZ, RTP1, PLIN5, RADX, GPR143, UPK2, CATSPER4, TIMM17A, SHCBP1L, SCOC, MAGED1, EPDR1, RASGRF1, ODF4, GEM, SGCD, PIWIL1, GLIPR1, SPP2, ATMIN, KLHL7, ESYT3, RUSF1, SBSPON, AS3MT, PFN3, CBX7, CKMT2, MYL7, CALY, ABTB3, GNL3L, CFAP161, HSPA8, CCKAR, FBXO3, PLBD2, TOP6BL, ZCCHC12, WDR64, PDZD9, PLCZ1, PLAAT1, ZCCHC18, OPTC, CDH7, CAMK2N2, OVGP1, ENTPD3, TSPAN33, CLCA1, MMP23B, ZMAT1, ASS1, NUB1, SEC24D, DPP10, C2CD4C, DDX4, LRP2BP, ZIC5, CD5, SPINT1, DZIP3, PLD3, SIAH3, ASB4, WDR54, DISP2, TGM7, SFRP4, NR5A1, ARHGAP24, TAF9B, VWC2, ATP4A, DLK1, ASTE1, GGACT, SSR4, ADISSP, SSX2IP, CD96, STIM1, SPMIP3, CIMAP3, BPIFB2, THNSL1, PIAS3, ZNF687, PEG10, ESR2, DNAJB4, ZNF471, AREG, AMH, LNX1, MAP4K2, MINAR2, ARMC3, B3GALT4, NAP1L5, SLC19A2, RESP18, CELA2A, ADCY3, TG, GPX3, ZIC3, CHRND, INPP4B, LRRC36, SLC16A8, CCDC170, CA8, RPRD1B, GREB1L, GRM1, NUDT17, HOGA1, SMIM1, ANKMY1, SPRR1A, NHS, NHERF4, CFAP263, VGF, IGSF1, THSD7B, NANP, TNNI1, C12orf42, BTLA, BFSP1, RAB44, SEC14L3, HENMT1, PFDN2, PCGF5, LRRC24, OR4A15, TEX38, SLC32A1, AGBL3, CIBAR2, PPM1A, MAGEL2, SMYD3, NCKIPSD, MAP3K19, MSLN, CFAP221, ALG6, RTN4IP1, RGS16, C6orf136, MYL11, SLC17A6, CISH, SLC1A6, FAM229A, TBX3, TSNAXIP1, DNAJB7, RNF183, SCN10A, SMIM19, VAPB, ZBTB7C, LPIN2, SETD1A, MORN1, FCRL1, TTC8, ISCU, SLF1, AGBL1, IQUB, USP26, ACOX2, LYPD6, OR51B2, PROK2, TOPAZ1, HPCAL1, STPG2, QNG1, TMEM59, FRK, CADM1, CCDC73, TECR, TMIE, SPAG1, SPMIP4, PKIB, OGFOD1, DONSON, RAB3GAP1, FOSB, PGM1, CFAP45, GALR1, SLC25A14, RNF208, KRT26, SQSTM1, GSPT2, GHSR, ZCCHC17, SERPINB5, HFM1, FGF22, GNB3, NAIF1, PNLIPRP2, NME9, MORF4L1, PEMT, ADH7, NPFFR2, TIAL1, FBXO4, CCR8, CRPPA, FBP2, SAMD3, ANO5, MC3R, PER3, MARVELD3, ZFP92, DLAT, STAMBPL1, CEP112, TULP2, PCDH17, NEFH, SOCS1, IFNLR1, ZWINT, ADGRG2, RELT, LRRC18, KCNC4, TUBGCP3, CRHR2, DPCD, SLAMF1, TMC4, AGTR2, PRSS57, RRM2B, ATP6V1C2, NUDC, MCEMP1, B4GALNT2, FIBIN, PBXIP1, TMEM59L, FLACC1, IL5, CD70, PPM1M, EVPL, HTR2C, CABYR, ARHGAP27, DNAH1, SULT1B1, ABCG8, ZDHHC22, GAST, IMPG2, MYOD1, TAS2R14, SSTR5, NKX2-1, HABP4, RFX8, ISL1, DNAJC27, C1GALT1C1, LIPH, GLIPR1L2, C7orf25, TDRD5, STOX1, TERT, ERMARD, NME8, AMELY, GPR179, CFAP74, OXNAD1, NIPAL3, NPY2R, IDS, PBX4, PHOSPHO1, PAK3, TMED3, ITIH3, ZNF791, C1QL3, POGLUT3, AANAT, DDX3Y, LTB, GATA4, MSANTD1, SFMBT2, TSPO2, CD99L2, IGIP, SCNM1, ADCK2, SLC12A1, USP13, MRAP2, NR3C1, ALDOB, ERGIC3, SPAG17, LY6G5C, PNCK, G6PC3, HHIPL1, FGF14, COQ3, CD46, TRMU, NPR2, MANSC4, NPB, AMIGO2, MMP1, TSPYL2, ZPBP, GIPC3, GADD45GIP1, PCOLCE2, NMS, URGCP, FANK1, NKX2-4, TPRA1, TEX26, DHRS11, NDN, ABCF3, STAT5B, MAFK, ENOX2, HTR1B, AGBL4, KIF3A, P4HA2, CCDC82, DERL3, ERO1B, IL1R2, DPYS, DCUN1D4, HACD3, POU5F2, POGLUT1, LONRF2, RLN1, DNAH11, OR2H1, MBOAT7, TM2D3, CARD11, DNAJB1, CDH4, GSX1, COPRS, LDB3, CAMK2D, NTS, PI16, NPW, IL40, PTPRN, KISS1R, HS6ST2, CFAP53, TMEM43, ALKBH2, USP11, MYO1A, ASIC2, SLC38A8, TBC1D32, CPA3, FHAD1, STK32A, MARCHF3, P2RY1, ENO3, DNM3, MICOS13, RING1, FUCA2, TSHR, SDHA, SNAPC1, MBLAC2, TACSTD2, XRCC5, ZNF593, GPRC6A, PIM2, WFIKKN2, NEIL2, JCHAIN, CHGA, PLEKHB2, TCTN3, IQCE, CSN3, PPP1R17, DUSP9, ALK, ADAMTS19, CCDC136, FHL1, WDR53, KLHDC8B, PRRG4, INSM2, CDH15, ARHGAP36, HTR2B, CAGE1, RMDN2, LMAN2L, RIMS3, CHIA, PLCB2, SLC7A14, BEND6, PTCHD1, FBXL4, LRRN4, AGAP3, FABP12, PLAGL1, ACSS3, KIF12, CSF2RA, PTPRK, C16orf86, OCRL, OPTN, FGF23, CLXN, CPT1B, PRPS1, MORC4, MATN1, PBLD, OMP, CNGA4, PCSK4, BBS9, HYOU1, CIMAP1C, MEIG1, FREY1, PGF, RAB21, P3H4, RHO, SPATA32, NRIP2, VSIG1, SLC9B1, DSC3, RCN1, TBX19, SPA17, SAMD4A, SLC35G2, NTRK1, DRC10, TMEM143, ACTRT3, WDR35, OR51I1, PRR19, MAP7D2, DGKQ, VAMP1, DPPA4, ATP8A1, GRHL1, BTG4, IRAK1BP1, NTAQ1, GPR119, ILDR1, KLHL36, PIK3C2G, CFAP69, C1orf94, OR1S1, TANGO2, EQTN, AGTR1, ZAP70, DCDC2, RNF25, TMEM255A, RSPH14, CCDC180, LRRC23, MB, CPNE2, CCDC57, PDE6A, GRB10, MAGIX, F2RL2, STYK1, ZNF454, ENTPD6, FNDC3A, HYKK, SIK3, FOXRED2, C1orf21, C5orf47, DUSP26, SOCS5, C2orf80, NR0B2, FRAT1, CYP11B2, TSR2, ZDBF2, CCDC160, AGTRAP, GSTM2, TEX55, ZDHHC20, KCNJ5, GABRQ, SLC13A1, MAVS, CERS1, CD79A, PPIP5K1, HSF2BP, SOX3, MSMB, UNKL, SLC43A3, SHFL, NAT2, FNDC9, RAI2, CROCC, SGSM1, SMARCA2, LDHD, TEX15, SYT10, TMED8, OTOF, DEDD2, ACHE, TUBG2, TCTN2, FOXR2, BCAP29, FUNDC1, SFMBT1, GREM2, UNC80, MID2, ARHGEF4, LOC728392, INHA, ANKRD35, SCGN, DHTKD1, RP1, CALCR, ANKRD13D, MAGEE2, GPR149, SYNE4, C8orf89, PRUNE2, ADGB, ECEL1, PNMA3, NKPD1, CNBD2, CCDC146, LYRM1, FICD, ZBBX, FKBP2, OR4D5, PISD, BBS10, FAM50B, MEGF6, ANKRD1, CSTPP1, DTD2, KCNA5, AKTIP, CCDC81, PTH2R, GP2, TEKT1, CACNG5, SLC22A7, OTP, N4BP2L1, CTPS2, NLRP14, CMPK2, VAX1, HPRT1, RDH12, IPO4, OPRL1, PTPN22, BBS1, CARTPT, EXOSC2, TEKT5, ADAMTS18, MYO7A, CREBL2, N4BP2, HPS1, STK24, CHRM5, IFT22, FOXN1, RAB27B, BRS3, KATNAL2, GABRB1, CLRN1, ABAT, CPA2, FBXL13, IQCK, MAP2K4, LHFPL5, ATG9B, MORN2, P2RX5, BEST1, LCA5L, DOC2A, KRTAP3-1, USP51, FBXO10, FXYD6, IDUA, AMY2A, HSF5, MTMR7, MATK, IQSEC3, MAPK15, MS4A3, CFAP68, SLC75A1, VSIG8, EML2, ARMC9, NELL1, CIB2, ZSCAN2, ACOT1, SPRY3, RXFP2, CFTR, SFRP5, KRT4, LINGO4, BTNL2, TNFRSF13B, IQCB1, SORCS1, SUV39H1, KIAA0930, TMEM214, CFB, PRDM13, ZNF112, ARHGDIG, EDIL3, KIF17, GSTA3, TBC1D10C, ESR1, PCSK1N, MMAB, RNF128, POU2AF1, EARS2, NAP1L3, EAF2, SPDEF, CCL25, GAD2, PDZD7, PREPL, DUOX1, ARHGAP6, SLC39A2, RXRA, COPG2, PGPEP1L, COL16A1, AGA, TMEM89, PRKACB, PCDH7, UNC5D, TEKT4, DTD1, ADCYAP1R1, SPTBN4, CEP63, IKZF3, CFAP276, PCBD1, MYH7B, GAA, FLYWCH2, SIX3, DYNC2H1, FEZF1, CFAP47, PDE1C, NODAL, TCEAL9, MRGBP, GARIN2, VGLL3, PTPDC1, GPX5, PJA1, HTATIP2, PITPNM1, ADPGK, SAXO4, LCN2, DHRS9, ETFRF1, LY6H, OR4D11, TCEA2, TBL1X, GFRA2, USP29, RNF225, SFN, TMEM175, LETM2, SLC7A3, SLC22A17, OOEP, SLC30A10, C2CD4D, CRACR2A, FNDC11, ETHE1, TRIB3, PIANP, SMIM17, METTL21C, ARTN, CCDC166, SDK1, OPRM1, LRRC43, CACUL1, NPAS4, TMEM67, FSTL4, KLHL14, ANTKMT, AIDA, MOAP1, CDADC1, CSTF2, BLCAP, ADAM30, TMED4, ZFPM2, RNASE6, CDHR2, HDAC11, GCFC2, FREM3, GPR101, ABHD10, TMEM9, PCDHGC4, MKS1, SEC16B, DYNC2LI1, SSTR1, DKK1, SSBP4, SPRYD7, EFNA5, MRM3, CABP4, PPM1F, TIMP1, GOLGB1, ATOH7, SARAF, SLC27A2, MGAT4C, MTHFD2L, MCFD2, CLSTN3, CALB2, DRC1, NFATC2, TCEAL1, TNFRSF21, DLX5, PRDM12, ARG1, CYB561, RGS10, SSH3, MYH7, CBLN2, LANCL3, SLC10A3, ZIC2, EMC9, LCN9, ARHGEF17, C3orf80, HMX2, SSC5D, GLIS3, DIO3, HDAC7, ALOX15B, INSL5, SLC36A3, CERS4, PNMA8A, SAXO2, PLEKHN1, TMEM222, GPC3, SV2A, HAP1, RAD21L1, DCST1, PAH, PHF1, CMTM8, ELAC1, AARD, LGALS8, GPHA2, PRR29, CFAP44, NALCN, EBF4, TRAF3IP2, TRPV5, FAM162B, FAIM2, PRTN3, EMB, SGPP1, TMEM26, SYCP3, IGSF8, COL9A2, AMZ1, KLHDC10, NEUROD4, LAX1, PPTC7, SCN9A, CCDC157, ZP1, DDO, MRFAP1, PRSS1, PROKR1, JADE2, FBXO44, MISP, RFX2, SERPINB7, MALL, COL6A5, PCDH11X, TMEM269, RSPO1, OSCAR, LRPAP1, CMKLR2, ERP29, TMEM185B, CRYGA, POPDC2, ASB18, TMEM179, KLHL41, CA10, TNFSF13B, DEUP1, KDM4D, RP9, CTXN2, AOC1, HOXA1, SERPINB11, ATP6V1B2, PRLR, SMIM18, TAPBPL, STAT5A, FAM174A, DYDC1, UPP2, ZNF483, COX17, ARL6, SCN5A, RERG, C16orf54, TMX1, SH2D7, KCNK7, ACBD7, GABRA2, ZIC4, SLC2A6, CELA3A, SYT4, RPGRIP1, NGB, ILDR2, PLCH1, LAT, ST6GALNAC1, PCK2, LGALS3BP, CD83, SLC6A7, TAS1R1, ATP2C2, C14orf39, STK25, PTGDR2, NDST4, KNDC1, DNAAF19, OAS3, ANKRD2, HMX3, PLA2G2F, SLC8A3, SLC24A1, ANKRD55, MND1, CYP2U1, TMEM91, ABCD1, CMTR1, OPRK1, UPK3A, GLDN, RBM43, RRAD, DLX2, ST6GALNAC6, FZD5, BPIFC, GRHPR, ANKRD6, IQCF5, NEURL2, ZNF773, DZANK1, DPP6, PNOC, KCNG2, CRIPTO, XRRA1, KLF14, DGKK, RAP1GAP2, FUCA1, TTLL9, XYLB, F8, CIMIP2C, FAM209B, NPFFR1, CCR10, SLC12A8, KLC3, STK33, TMEM130, TSSK6, OLAH, GLB1L3, DHDH, CAMTA1, SNTG2, GLRA3, KCNT1, UCN3, PLCB4, LYSMD2, CDKL1, ETNK1, GNMT, PAQR6, MBNL3, MYO1H, CLEC11A, ATG16L2, VWA5B2, C1QTNF7, MC4R, ZC2HC1C, RWDD2A, LRRC46, TMEM192, CIMAP2, LEKR1, GRK1, CCR3, CSRP3, ZBTB11, MMEL1, SST, GRID2, NENF, PABIR2, NT5C1B, NKRF, TTC34, HNF1B, SPINT2, KRT17, GALNT16, NSUN7, GHR, KRTCAP3, VAT1L, HSPB6, RHOF, IPO8, ZXDB, TRO, TM4SF5, HAS1, ARMC2, HLA-DRB5, DNAI3, ITM2C, PGRMC1, SLC16A11, NFKBIL1, POMGNT2, RALYL, CDC14B, CELF3, PHACTR2, AGBL2, RAB9B, PCDHAC1, ATRAID, CCER2, SFRP2, TMX4, JRKL, SKAP1, ZSCAN26, DRC2, DND1, DPEP3, KATNAL1, GBX2, TEDDM1, AMBN, SLC38A6, GLRA2, CGA, KLRG1, TRHR, PRRT4, KRT40, INCA1, GHRH, HJV, SIL1, IRAK1, NPSR1, HTR7, ABHD14B, GPRASP1, POLG2, ETNPPL, PGAP1, MATCAP2, IKBKE, RASEF, AMHR2, CACNA2D2, COPG1, DLEC1, PPEF1, GALK2, RIT2, ADCY7, TCTN1, EPM2AIP1, SLC17A3, RP1L1, RSPH9, FAM234B, GARIN5A, TMEM184A, KRT28, KHDC3L, AIFM2, DLX6, CFAP410, FAM120C, STEAP2, GABRG1, PITHD1, TRPC5, SDSL, DYNC1I1, ATP4B, ARMCX1, ADRA2A, FAAP20, CMTM4, GPLD1, ANGPT1, PDXK, CRH, ASB1, NMBR, UFSP1, TMEM231, OR51G1, RPAP2, PPEF2, TTC39A, POMC, MOGAT1, MCUB, BPIFB1, USH1C, RADIL, NIPAL2, UGGT2, SYT9, MRM1, OR52L1, NPHP1, CHP1, XKR8, MTTP, TRAM1L1, KCTD9, MYO19, RHBDD2, ANKS6, FYTTD1, PAQR9, MARCHF10, TTC33, AHCYL2, BPIFA2, SBSN, EPB41L4B, ENO4, FSTL5, CCDC169, SLC9B2, MMP9, CREBRF, GPR151, PNMA8B, TMEM248, GPR135, KRT27, GNG4, NCAM2, ERLEC1, CYP19A1, GCK, EXOC3L4, GPR171, TAC3, FLT3LG, RAX, PNPO, FAM219B, KCNH8, SLC45A1, AMPD2, TAAR2, SAMD7, MYH4, BAIAP3, AGRP, PRRG3, GDPD2, FOS, CFAP418, ZER1, CCDC92, PLD5, SSR1, SPATS1, NRSN2, RASSF8, TEKT2, NR0B1, TMEM132E, MYZAP, DGCR2, LRAT, MREG, SPAG4, BBS2, C2orf81, PRDM16, ZAN, NHLRC1, SMIM22, OLFM3, B4GALT6, MPZL3, GARIN1A, PTGER2, TRIM66, LYPD6B, PEG3, TNFRSF11B, PGR, ARHGEF33, LMNTD1, OXGR1, RAB11FIP4, BID, NYX, C4orf33, TCAIM, HEXIM2, GRIK1, IFT80, PCDHGA12, ZMYM6, DLX1, DIO1, DSG3, LRRTM4, CDK18, WEE1, CRIP3, RTP2, FBXO33, C8G, KANSL3, KLK15, VWA7, RASSF5, NMUR2, SETD4, SLC6A19, SYTL4, GSC, CCDC159, ITGAX, CRIM1, CFAP20DC, CCDC39, DNAJC21, BEX1, KHNYN, PRMT1, SLC22A4, CNPY2, FGL1, CDIP1, SRXN1, PLA2G12A, IHO1, PAX4, GABRA3, AK8, BHLHA15, KCNF1, SLC17A2, SDR42E1, SBK3, ELOVL3, TRPC7, ARHGEF15, KCNH2, ZMYND10, LHFPL3, GPATCH3, FBXW10, ABCB10, TTLL6, BMAL2, SHISA2, CDA, ULK4, RNF148, EPS8L3, LIN28B, REG3A, SMC1B, DCDC2B, QRFPR, B3GALT5, USP27X, PNMA2, CPEB1, TMCO5A, GPC4, PTPRO, OCIAD1, ENDOU, NPVF, PIGK, WNT2B, RNF169, CNPY3, ALG9, COX15, TIMP2, AFMID, NMRK2, OR1L8, OR8B4, PRLHR, SPATC1, QPCT, UHRF2, GPR52, TRIM15, ASCL3, GOT1L1, COL6A6, OR1L6, APOA1, IMPACT, SCN2B, BPIFB3, ZIC1, GPR50, SCG2, RAB27A, NAP1L2, ZNF169, IDO2, CDK5RAP1, ELAPOR1, NECAP1, CYB5R2, PRKG1, LYSMD4, GRID1, ETS2, KLHDC9, BPIFA3, VWA8, HPS6, MICU3, AR, IHH, AGT, KIAA0319, RIIAD1, DLEU7, STX16, MIXL1, UPK1B, SUMF1, UBAP1L, ANKRD24, SUSD2, CITED1, CLCN5, RAB3B, ZDHHC1, KIAA2012, LRRD1, C2CD4B, CCPG1, HRH1, GJD3, PALM2AKAP2, STK26, RPS6KA2, SIX6, KLHL33, CIDEA, PLCD4, CFAP90, TSSK4, VWCE, CDKL4, SNX10, RSPO4, BHMT2, ZSCAN25, SGPP2, STC1, FLYWCH1, MYCBPAP, PRSS38, BSX, WDR6, CHMP4B, MCMDC2

Column: 41380_2022_1621_MOESM2_ESM.xlsx-S1-gene_sets-Hypothalamic_Glutamatergic_Neurons
Caption: All **1**  Supplementary tables
Genes (1592): SLC9B1, FAM76A, GALR1, POU2AF1, CPB1, CIROZ, CCDC160, IGSF8, BDKRB2, GLRA2, AGTR1, SIX3, ALOXE3, GTF2A1L, LHFPL1, SIX6, CAPN6, GPRASP1, HMX2, MSLN, WDSUB1, CNTLN, SUSD2, DDX4, MAP4K2, CMTR2, HHIPL2, DSTYK, ANKRD1, SLC27A2, CAMK2N2, ACOT12, PLAGL1, TEX28, GSTA3, C4orf33, NXF3, PTPRO, OR4A16, RTP1, CCDC92, TSHZ2, RCN1, GALK2, NOX4, FNDC3A, PRSS27, NR0B1, TTC34, PTPRN, CCDC33, KRT26, RAD18, MAP3K15, FSTL3, LGI3, RESP18, MDN1, KRT8, RORB, CDC50B, BRPF3, CDHR2, VGLL2, NKRF, XRCC3, CDH22, ZNF667, LRRTM3, TMEM202, MYO1H, DUOX1, EML2, CFAP45, ACKR1, HSF2BP, FGF23, PALM2AKAP2, ANO9, POLR1A, CACNA2D1, F2RL2, SPTLC3, BSPH1, H3C15, RAD21L1, ARHGEF33, PRRT4, PRDM13, OLFM3, ST6GALNAC1, UHMK1, ASB14, INPP5A, ANKRD7, CATSPER4, MORN2, DRC10, AQP6, CYB561, TP73, SAMD7, IDS, FLT3, SIRT4, NEK5, CD46, CERS4, POGLUT3, SYT14, BEND6, F12, PBX4, CNTN6, FLACC1, TCF7L2, LRRC45, NKX2-4, CFAP44, MYO5C, SCG2, SPACA4, KLK15, MALL, HSD17B1, FIBIN, TPD52L1, GHSR, PGR, EDARADD, PTX4, IKBKE, MAOB, ITGB1BP2, SCN10A, MATN1, FOXC2, ACTC1, SHOX2, ZIC2, MBD6, APOA2, CCNA1, PLET1, AMELY, CFAP221, RNF207, TMEM179, ASB4, OR10A6, TMLHE, SPATA32, TMEM184A, ARG1, GDPD4, CHRM2, ANO5, MEGF6, DSC1, MCEMP1, OR7G1, ABCC10, GBX2, DPYS, GRM2, SYNPO2, LY9, NTNG1, NCAM2, COL8A2, FEZF1, SLC30A8, TMEM239, AANAT, OR13A1, ATP10A, UTS2B, RGS11, AKNAD1, IL12RB1, ADARB1, RRAD, USP29, FAM217B, PCDH17, KCNS2, SYT13, SLITRK6, RGS16, CDH4, SGPP2, CHST9, GABRB1, MMRN1, TMX4, COL6A6, ILDR1, RREB1, TINAG, PPP1R3A, BCL2L15, MEP1A, UCN, ZBBX, OR8K3, KCNA5, IFT22, ODF4, HCRTR2, CD96, TRPC7, CCDC180, FANK1, ABCD1, CIDEA, KCNJ12, NEIL1, PLCD4, TCF23, CYP4F11, CABP5, GCNT3, SPAG1, SUMF1, MROH8, KIF12, GLIPR1L2, CARTPT, C9orf152, NSUN7, PTPRR, TBX22, PEG10, EPDR1, LINGO2, TTC24, GPR101, AMOTL1, SFRP5, SDR9C7, PRKCH, TTC39B, VAT1L, SLC29A1, SLC44A4, NR1D2, TMPRSS4, CLXN, ISL2, ARAF, FAM185A, NR5A1, OGFOD1, STYK1, PSTPIP1, TRO, MAVS, ALK, NR5A2, SPMIP4, TMEM45B, IMPACT, PCBD1, SACK1B, TTLL11, UPK3A, RGS9BP, RAB9B, FPR2, SLC39A2, TMEM52, CRHR2, RASGRF1, ZDHHC22, TSPO2, KLHL21, ENTREP1, OMP, EPS8L3, DIO3, MRGPRE, PCDH19, FAM217A, B3GALT4, PCDHB7, PM20D2, RGN, RAB3B, CAGE1, RSPH14, C3orf52, WNT9A, RTP2, PITHD1, HLF, NYX, CPNE9, PAMR1, BPIFB2, EPCAM, PDYN, MARCO, NODAL, NKX2-1, FAM219A, PKD1L2, SYNE4, C11orf65, ETNPPL, NDN, CD164L2, ATP6V1C2, HAPLN4, CSF2RA, MAP7D2, ITIH3, NCALD, VWA8, MRGPRD, TENM1, SYT10, ST6GALNAC6, KCNH2, SHCBP1L, FANCD2OS, ASPRV1, NAPEPLD, SLC6A7, OR52N2, CNTNAP1, GPR68, PI16, BPIFB6, PNMA3, GNAT3, PI4K2A, DZANK1, KRT28, GAS2, BEST1, PER3, MUC5AC, RINL, MED12L, NPVF, WRNIP1, FASLG, CREB3L3, TEDDM1, PNMA2, ESR1, MCTP2, CDK18, KCNK12, TTC33, BSX, TMEM248, ENTPD6, RILP, GPR132, TRPM2, WNT16, SETD6, TSNAXIP1, FHAD1, FZD10, PKLR, CPA2, DYNC2H1, PLD5, SYT9, JCHAIN, ZNF23, HSD17B2, PNPLA3, ADGRA1, NAIF1, STX16, VAMP1, ZNF593, AURKC, COL10A1, RHO, ZNF280B, AGR2, DNASE1L2, HSF4, ADAT1, SLC8A3, AMIGO2, CSRP3, CIMAP3, PPP1R17, TEKT2, KRT39, MCMDC2, ACHE, GOLGB1, NEK7, LYPD1, VAV3, FAIM2, POPDC2, ERMARD, ARID3C, MALT1, ZBTB11, MBOAT7, C3orf18, SAXO4, OLFML2A, OPN5, SRPK3, FNDC11, ARHGAP26, CPA6, EPS8, GCLC, UBASH3A, SLC9A7, OR5T3, OR10G7, SYTL4, KRT17, TMEM59L, CUZD1, MYO7B, COL6A5, TRIM31, XYLB, GRB7, RAB27A, HTR7, LRRIQ1, CYP2U1, SGSM1, UNKL, BPIFB3, USP13, GOT1L1, ATP6V1G3, DDX3Y, TANC1, TTC29, TEX15, CEP135, GLDN, UNC5D, TTLL8, ETNK2, VILL, PCDHB12, BDNF, TP53TG5, NHERF4, RIT2, GPR153, DNAJC27, SUCNR1, ENDOU, FREY1, SPMIP3, TMEM130, GHRHR, OCRL, TNFRSF8, CACNG5, CFAP70, CA8, CDKL4, GTF2H4, ANKRD35, CLMN, GRHPR, SERPINB11, PIH1D2, LHB, SACK1A, TSPOAP1, REG3A, COL26A1, CFAP95, MEI4, CCDC70, SPOCK3, B4GALNT2, RRH, DPEP1, MC3R, SMIM22, CLCA1, SSH1, SIL1, GUCA1A, SEC14L3, PTGER1, STAT5B, NPY5R, DTNA, SYT8, LOC728392, ANKRD55, OPRL1, EFCAB12, SYT4, ENO4, SLC22A12, ACTRT2, TNRC6A, GCKR, STIM1, SH2D7, DNAJB7, QRFP, MGST2, SCN9A, HFM1, IP6K3, CAPSL, SLC13A3, ODAD3, PKIB, C16orf90, CBX7, TTC23L, LRTM2, ST8SIA6, CD70, SPRR1A, MAGEL2, CIT, MTNR1A, CASR, CNTN3, ARMC9, ALMS1, CPLANE2, PKDREJ, QPCT, ADAMTS16, TMEM114, PKP2, PAQR6, VGF, FANCC, PDCL2, GASK1A, DUSP22, NR4A3, TULP2, NR0B2, RIIAD1, DPP6, SLC34A1, FSTL5, LYPD6B, NRIP2, ANO7, DNAH10, CIMIP6, WWOX, CCDC169, PRSS33, KIAA0319, CCR3, ECT2L, MYL7, KIF17, CMKLR2, TAT, TMPRSS12, MSGN1, DGKQ, PEMT, CNNM1, NKPD1, CALY, TM4SF5, HTR2C, NIPAL2, AIFM3, TSTD1, NVL, DPP10, PARPBP, NEK11, GPHA2, SLC2A13, ARID5B, RNF170, SSX2IP, PCSK4, PAM, GPX3, HSPA8, NPTX1, AHI1, OLAH, DRC9, APOL6, PITPNM1, BTNL9, C16orf54, SCEL, IQCE, MOV10, RASL11A, NHLRC1, MRAP2, NMRK2, BNC1, KCNN3, UNC80, DSC2, TM4SF20, H1-8, DTD1, DUSP26, ERG, PCSK2, MORN1, MOGAT1, FAM181A, CDH26, RFT1, AOC1, TMCO5A, EVX1, DFFB, ARHGAP6, CORO2A, ACOXL, MEIG1, CSTF2, CRELD1, CCDC136, CLDN6, SERPINB7, OR5B21, HES7, SLC17A6, CCDC60, STX3, NPPC, MMP23B, CCDC116, PRR19, GPR12, CALR3, ERO1B, SCN11A, REG4, SLC27A1, STC1, GLRA3, TMED8, RELT, ATOSB, CREB3L1, LENEP, PLB1, DDO, SPTSSB, MCFD2, HSPA4L, BPIFC, METTL15, SLC26A2, TMC2, FAM219B, CCR9, TPO, FNDC9, PDGFA, UNC13C, DISP1, OXGR1, DEUP1, SLCO4A1, PDZD9, KCNA10, GSC, TMEM232, PGAP1, CCL25, GABRA3, SNTG2, CRIP3, C7orf25, N4BP2L1, UPK1B, DBNDD1, TNNT2, TNK1, ASS1, PPEF1, FOXN4, TMPRSS11D, UBXN10, JADE3, ADAMTS15, USH1C, CXCR6, GSTM2, BBS1, DSG3, PRXL2B, CALB2, RGS17, RASGRF2, CD59, BRS3, COX7A1, CCDC152, EPCIP, ACTL9, ANKRD34C, OSBPL10, NEUROG3, FSHB, DHRSX, CCER2, LMAN2L, OR52N4, MARCHF10, HCRT, RIMS4, HMGCLL1, ZCCHC18, FREM3, CFAP410, RAB11FIP4, B3GNT6, SNX10, GCM1, TMC4, COPG2, MYLK4, KHK, UBAP1L, CTXN2, LTBP3, HRH1, TRIM60, NRSN2, CCDC28A, GABBR1, SLC9C1, C2orf81, LHFPL5, GPR45, ANKRD2, PRKD1, TM4SF4, SATL1, KISS1R, WDR25, LRP2BP, KIFC3, STRA6, SIAH3, C14orf39, TAS2R40, THNSL2, OR2H1, PRUNE2, PIP5KL1, RAG2, PRLHR, PPM1N, CMAS, TNNT1, DCDC2B, RASAL1, PI15, OVGP1, CHIA, CNTNAP4, HABP2, COL4A4, ADAM30, WFDC5, CCDC68, NRN1L, USP11, AGTRAP, SLC45A2, HS3ST3A1, CIMIP2A, BTNL2, GAA, NMNAT2, PROK2, REC8, PRDM12, ABTB3, SLC37A1, PCDH11X, GPATCH3, GPLD1, GPR4, SHFL, TOX2, NT5DC3, SPO11, COL9A1, TMCO6, MFAP5, SHISA9, LIME1, ANGPTL3, SLC24A1, CREG1, LY6H, ILDR2, TIMP3, NENF, CIART, RADX, C3, ACCS, TEKT5, NPHP1, GJD3, SCN2B, COL9A3, TRHR, CDCP1, KHNYN, TMEM150C, NMS, KRTCAP3, TMEM26, OR9Q2, ZSCAN2, IL5RA, MAP3K6, RAB27B, SNTB1, DRC7, KCNG2, OPRD1, BCO1, TBC1D32, TMEM255A, SPOCK1, SGSH, VWC2, GARIN3, GABRR3, KCNMB3, MYH2, INHBE, ART4, TOX, OR10J1, LRRC46, PDXP, NALCN, HAP1, TNFSF13B, SESN2, XRRA1, STAC3, SLC1A7, TMEM91, OR4F15, PHYKPL, RAB36, CABP4, PIGV, CD83, OR2V1, ESM1, WEE1, DRC1, RDH10, ERICH3, CA1, ZNF416, GPR141, ATG9B, RHBDL3, SDR42E1, GABRG1, PGRMC1, UPB1, HTATIP2, OR2AG2, STPG2, PAH, BBS5, AARD, SCNN1G, TEX44, ACTRT3, NELL1, CFAP53, SSTR5, CARD11, SEMA5A, NPR2, ADAMTS19, ALDOB, FUCA2, GRAP2, SLC17A2, PLEKHB2, OOEP, SGCG, PPM1M, CFI, IFIH1, NGB, GAST, GRB10, ARHGAP36, STK33, SCGN, LEF1, CPEB1, OR7A17, SH2D4B, SIAE, FAM170A, DPYD, FAM50B, FCRL5, CHRNB4, STK35, OLR1, CCDC81, ESPNL, TMEM132C, ARHGAP24, ANG, PIGB, WDR19, MYL11, EBF4, ESYT3, ZNF775, PCK2, CELF3, ENKD1, OTOF, ZIC4, ASIC2, ACBD7, ZFP92, MPZL3, STEAP2, CLDN9, TMIGD1, GLS2, CNGA3, SPINT2, TSPAN17, TFR2, TAFA5, RNF112, CFAP263, LRRC27, DUOX2, EOMES, DND1, MAGIX, ASGR2, CCL11, TRIM66, PIK3AP1, ZNF275, APOBEC2, TRHDE, OR1L8, MID2, DOC2A, HJV, TMEM215, LHX9, RSPO1, CEP112, IPMK, SCUBE2, ST14, ABHD14B, VSIG1, NOXO1, BTLA, MYOD1, G6PC3, BMAL2, SMAD9, CFAP91, RAB3GAP1, HABP4, TRPM6, CIMIP5, ADGRF3, TCERG1L, GLIPR1, SLC7A14, PRR30, CD3D, RAMP3, WT1, MYL2, SMIM18, AGER, SPAG17, CA10, SYNGR1, FUT7, CIMIP4, C2CD4B, FOXR2, FGA, DYTN, ELAPOR1, NLRP1, COL16A1, FADS6, CDADC1, MTMR11, PTGDR2, HAUS2, LMX1B, POM121L2, COLEC11, KCNJ5, TAF1A, CTRB2, DPPA2, ARHGEF16, SPOCK2, PCSK1N, KRT13, BEX1, AP1G2, PRKACB, FBXO10, RNASE6, SOX13, OTUD6A, CIB2, NLRC3, AFMID, TNFRSF4, ZNF112, PMCH, NCEH1, AXIN2, RETN, INAFM1, RBM20, KCTD9, DERL3, WDR31, FERMT1, RSPH4A, IGSF1, KATNAL2, OR51I2, OLIG3, GRHL3, DSEL, FAT2, RASA4, PHLPP2, CFAP47, PPCS, CCDC169-SOHLH2, QSOX2, USP51, ARSI, KRT18, ABHD18, NPFFR1, ZAP70, TMPRSS13, C1orf74, HPRT1, GALNS, CAMK2D, HS3ST5, GCFC2, KRT84, AGT, ACSF3, TNFRSF21, PRNP, EMB, GPR75, EDIL3, MYH7, RNF217, RWDD2A, VWA3A, CDA, SOX14, HPDL, RAB11FIP1, MSMP, BHMT2, VWA5B2, CCDC142, KLRG1, SYN2, ULK4, GALNT13, RORA, KRT23, CACNA2D4, GDPD2, MEIOC, ATP6V0D2, AMY2A, OR1L6, C2orf80, ZMAT4, PATL2, SUSD4, AGXT, PWWP3B, CFAP20DC, PNCK, DNAH1, ECE2, INHA, C1orf210, PNLIPRP1, MAP2K4, METTL24, CCDC78, SCN5A, CYB5R2, IDUA, HTR1B, SH2D2A, KNCN, TCEA2, GRPR, RGL2, SMPDL3B, TMEM132D, CACNA1G, FOXRED2, GPAT2, UPP2, UNC5C, NMBR, CHRM5, RPS6KA2, TTC16, IHH, EPN3, TNFRSF13C, YPEL3, DISP2, CFAP74, IGIP, DCUN1D4, WNT3, IHO1, DCSTAMP, LRPAP1, ZPBP, C1orf226, PTPN20, TSPAN33, SLC24A3, KCNK3, C8G, SIM1, DYDC1, SDCBP2, KIAA2012, FLNB, GGACT, PCDHGA9, EFHB, DYNLT5, RNF225, ACSM2A, TCTN2, DSG2, HDC, SLC16A11, FHL1, VANGL1, GLRA1, SLC67A1, GALNT3, TMEM8B, PTPN3, OR5D18, C20orf96, SDSL, CCDC38, TAS1R1, POMGNT2, SLC41A3, EID3, PRRG3, SLC23A1, CAMKV, PNMA8A, ZMAT1, MELTF, BEGAIN, ZIC1, RSPH9, FGL1, SLC2A7, B3GALT5, KRT7, TEKT1, SPATA3, GPR149, GRIK4, VWA5B1, WNT4, SAMD5, H4C4, CHGA, GNAS, PLCB4, ITM2C, ALPI, PCOLCE2, NFKBIL1, RPH3AL, CDH7, PGPEP1L, CBLN4, PRMT2IP, TGM6, LDB2, FBXO17, HENMT1, MYBPHL, LRRN4CL, LRRN4, PRKG2, ARHGDIG, PRLR, KNDC1, INCA1, ZC2HC1C, C3orf62, LRRC43, CD74, CCDC158, ANKEF1, GIMAP7, PTPRN2, GHRH, DRD5, TRIM45, MIEF2, SOX3, SPTA1, NPTX2, PBXIP1, GRID2IP, CLDN17, GCK, NME9, REG1B, OR1I1, DNAI2, BCAP29, PLSCR5, TAF4B, GABRR2, CCR8, OR2V2, HSF5, PIERCE1, WDR35, C2CD4D, NIPAL3, NMB, CFAP65, WFDC9, TMIE, TBX19, TMPRSS6, HEXIM2, GLB1L3, VAX2, RLN1, PDP1, KCNK18, C2orf42, ENTPD3, RAB38, OR2B11, SLC12A1, MINPP1, CFTR, SPINT1, PRR29, TRPC5OS, KLHL33, SRXN1, KERA, LDHD, ZNF483, SLC9B2, NOXRED1, GNRH1, DGKK, P2RX5, CDKL1, SFMBT2, SLC7A3, HNF4G, ASB5, PPP1R42, ZNF839, CREBRF, FAM199X, QRFPR, MIXL1, TIMP2, SPAG11B, WNT9B, PHACTR2, SH2D1A, LAMB3, C8orf89, NEFH, PRDM16, WDR6, GRM4, ABHD12B, LRCH1, ATG16L2, MREG, POMC, TRH, DNAL1, PAK3, SLC15A5, OPN1SW, ZWINT, DRC2, MINAR2, GATA4, ROPN1, CPNE7, SFN, KIF27, C12orf56, CD200, ZDBF2, SHPK, ABCG8, CFAP90, ZCCHC12, SLC25A40, NTS, BTBD16, FAM216B, CFAP73, KCNIP4, SLC41A2, AGBL2, PRRG4, SLC38A6, UTS2R, ERLEC1, UBE2Q2, GPR150, GJB3, PLAAT1, INSM2, ARSJ, MCUB, BAIAP3, CALB1, SLC35F5, OTP, PLEKHG1, EPS8L1, RASSF6, CYP24A1, KLHL15, PRKCD, SIX1, LRGUK, C1QL3, ITGB7, THY1, GRM8, P4HA2, MB, HMGB4, PLAC8, ACAP1, SNAPC1, KLB, UVSSA, GABRA2, FAM47E, KRTDAP, DPPA4, TBC1D10C, CROCC, CYTIP, SAMD4A, MTTP, ZNF395, KIF3A, THBS2, CDH15, AGTR2, ARMCX5, LHFPL3, PEG3, GPR143, TACR3, KCNC2, ZIC5, LGALS3BP, FHOD3, YPEL4, HOXD11, HNF1B, GARIN1A, STX19, KDM4D, GRM1, SHISA2, NAP1L5, GNG8, SARAF, TRAIP, TM2D3, IL31RA, SLC35G2, SYCE1, PLXDC1, GPR52, SLC6A11, UFSP1, SLCO1A2, CNGA2, HPS6, MICU3, MEGF8, ADCYAP1, CFAP418, VAX1, HSPB6, CD99L2, LRRC18, EPGN, PFKFB1, EARS2, CEACAM20, LAMC2, ENO3, XKR8, SLC25A43, CAPN3, INPP4B, ADRA2B, SPATA7, CFAP276, CCDC27, TKTL1, FGF6, CHST8, KDM8, RAB25, DLK1, KYNU, OPRK1, TMEM25, CLCA2, GPR171, HDHD5, PCED1B, LIN28B, CCKAR, ACAD10, PKD2L2, B3GAT2, UGGT2, ETS2, FAM162B, VIPR2, CDH18, PAFAH2, DNAAF1, C22orf15, ADGB, KLK4, TRDN, DOC2B, ADCY7, GOLT1A, C1QL2, CKMT2, PDE6C, ADCY10, CLEC12B, GPHB5, C2CD4C, SAMD3, XKR9, CYB5D1, INSL5, CBLN1, KIF9, ELAC1, VAMP4, CD5, PNMA8B, ETNK1, MYO7A, SCX, ELK4, L1CAM, PCDHGA12, EPB41L4B, IDO2, UCN3, ZSCAN18, KCNH5, SLC5A5, WDR93, EFCAB3, HCRTR1, ERN2, BDKRB1, SLC26A11, LDB3, DKK1, FUCA1, ADH7, CFAP69, GRHL1, GRID2, ADAMTS18, SPMIP9, TTC9, H2AC15, PCGF5, GALNT16, NCKIPSD, RFTN1, TTC39A, TTC21A, SLC22A4, KDM5D, ERAP1, TPPP3, CWH43, DEPTOR, NOD2, ADRA2A, PCDHB6, GRM7, CST8, FABP2, TCTN1, FOXN1, TNIK, TPRA1, PAPLN, LETM2, TLCD4, FAM161A, HDAC11, KCNT1, BAMBI, TMEM9, HSPB9, B4GALT6, SPATS1, CBLN2, UTP14C, RHBDD2, GPR179, CMTM8, PPP1R3F, HOATZ, PDZD7, OSCAR
